Paper: PMC9363400
Gene lists read by software from the paper's tables and supplementary files (Rummagene). Names were converted to human gene symbols, whatever the organism studied; row order is not kept.

Column: 12035_2022_Article_2884.nxml--Target
Caption: Supplementary Information. The sequences of primers used in this study are provided in Table **1**  Sequences of primers used for mouse RT-PCR analysesGAPDHCB1 receptorCB2 receptorGPR55MAGLFAAHABHD6
Genes (5): GAPDH FAAH MGLL ABHD6 GPR55
